Paper: PMC7783355
Gene lists read by software from the paper's tables and supplementary files (Rummagene). Names were converted to human gene symbols, whatever the organism studied; row order is not kept.

Column: fpsyg-11-592266.nxml--Order
Caption: change in the monolingual filler items. A further three training items were also constructed. **Table 3**  Test sentences, permutations of the sentence The writer writes the letter in Papiamentu (P) and Dutch (D), with the order and language of S, V, and O constituents indicatedPDDDDPDDDPDPPPDDPPDPDPPP
Genes (5): TIMM8A DSPP PDP1 DPYD KRT5
